Paper: PMC10186803
Gene lists read by software from the paper's tables and supplementary files (Rummagene). Names were converted to human gene symbols, whatever the organism studied; row order is not kept.

Column: 12920_2023_1509_MOESM1_ESM.docx-0-Gene_symbol
Caption: premiers were derived from Tianyi Huiyuan Biotechnology (Beijing, China) and summarized in Additional file **1**  Additional file 1: Table S1. Primers
Genes (5): YTHDC2, IGF2BP1, RBMX, LRPPRC, FMR1
